Paper: PMC7772020
Source: Rummagene, which extracts columns of genes from supplementary tables. Genes are given as human symbols even where the study used another organism, and not in the table's order.

Column: OMCL2020-8810785.nxml--Gene
Caption: oxidative stress as it can promote both pro- and antiferroptotic responses (Figure 4 and **Table 1**)  p53-related ferroptotic genesALOX12CDKN2ADPP4SAT1SOCS1SLC7A11TP63Mutated p53Mutated p53 3KRp53 4KR98p53 R273H and p53 R175H
Genes (7): ALOX12 CDKN2A DPP4 SAT1 SLC7A11 SOCS1 TP63
